Source: Rummagene, which extracts columns of genes from supplementary tables. Genes are given as human symbols even where the study used another organism, and not in the table's order.

Genes (99): SCLT1, NINL, JADE1, CEP250, RFX3, TUBB2A, PKD2, CEP41, TRAPPC10, TTC21B, NIN, DISC1, TRAPPC9, RAB8A, DYNLT1, MAPRE1, KIF19, RAB3IP, DNAAF3, DNAAF2, CPAP, NEK4, PTCH1, MLF1, VHL, RAB23, OFD1, GSK3B, POC1A, IFT38, ZNF423, ARL13B, TUBA1C, TRAPPC3, IFT20, RAN, SEPTIN7, SDCCAG8, DPYSL2, OCRL, TEKT4, SYNE2, RANBP1, DYNC2I1, PARD6A, TOPORS, MYO7A, TUBA4A, CEP135, KIF7, RAB11A, TTC29, TEKT2, DNAAF5, MAK, ARF4, NPHP4, MKKS, TUBB2B, SASS6, RSPH9, PCM1, PLK1, RP2, TUBA1A, CTNNB1, BBS9, GPR161, ORC1, NPHP3, PARD3, TMEM67, SUFU, NUP37, ODF2, TUBE1, TMEM237, VDAC3, TNPO1, NEK2, PAFAH1B1, STX3, MNS1, DYNC2H1, TPPP2, CCDC28B, CEP20, CEP164, TTK, CROCC, SNAP25, HSPA8, HTT, ASAP1, POMK, NUP62, DVL1, DPCD, SAXO6
Column: MSB-13-932-s006.xlsx-Table_EV5-SysCilia_genenames
Caption: In all, the map contains 234 complexes and sub‐complexes involving 158 ciliary proteins (Table **EV5**)  Table EV5  Click here for additional data file

Paper: PMC5488662
